Paper: PMC13601603
Source: Rummagene, which extracts columns of genes from supplementary tables. Genes are given as human symbols even where the study used another organism, and not in the table's order.

Column: 41467_2026_77092_MOESM1_ESM.pdf-1-Unnamed_0
Genes (13): BBS9 C2 C3 C4A C5 C6 CD82 CKLF CNOT11 MIEN1 NUCLEOLIN POLR3G POLR3H

Column: 41467_2026_77092_MOESM1_ESM.pdf-1-Unnamed_1
Genes (11): C2 C3 C4A C7 CD82 CKLF CNOT11 MIEN1 PLAC8 POLR3E POLR3H

Column: 41467_2026_77092_MOESM1_ESM.pdf-1-Unnamed_2
Genes (13): BBS9 C12orf57 C2 C5 C6 C9 CKLF MIEN1 PLAC8 POLR3F POLR3G SUPT20H TBL1XR1

Column: 41467_2026_77092_MOESM1_ESM.pdf-1-Angle_1
Genes (14): BBS9 C12orf57 C5 C6 C7 C9 CD82 CNOT11 PLAC8 POLR3E POLR3F POLR3G SUPT20H TBL1XR1

Column: 41467_2026_77092_MOESM1_ESM.pdf-3-Unnamed_0
Genes (6): C12orf57 C2 C3 C4A C5 C6
